Paper: PMC2668137
Source: Rummagene, which extracts columns of genes from supplementary tables. Genes are given as human symbols even where the study used another organism, and not in the table's order.

Column: v1.xml-Table_1-Gene; v1.xml-Table_2-Per-allele_OR_95_CI
Genes (5): CASP8, FGFR2, LSP1, MAP3K1, TOX3
